Gene lists read by software from the paper's tables and supplementary files (Rummagene). Names were converted to human gene symbols, whatever the organism studied; row order is not kept.

Genes (20): SCN2A, PRRG3, CLDN5, OXTR, H2BC5, NUSAP1, SORD, ASPA, LRFN5, TUBB2B, MBD4, CNN1, MME, PCLAF, COL6A6, GPRASP1, DST, HAS3, CCDC8, JPT1
Column: JO2022-6001947.pdf-4-MME

Paper: PMC9722309
